Paper: PMC11720607
Source: Rummagene, which extracts columns of genes from supplementary tables. Genes are given as human symbols even where the study used another organism, and not in the table's order.

Column: main.nxml-Table_2-Acronym; mmc1.docx-0-Biomarkers
Genes (14): SLC15A1, IL10, TJP1, CLDN1, EGFR, ANPEP, IL1B, EGF, OCLN, SI, SLC5A1, CD3D, MARVELD2, SLC1A1
